Paper: PMC6907053
Source: Rummagene, which extracts columns of genes from supplementary tables. Genes are given as human symbols even where the study used another organism, and not in the table's order.

Column: 3435901.f1.xlsx-Supplementary_table_1_up_genes-Unnamed_9
Caption: Supplementary Table 1: upregulated genes in hBMSCs treated with BMS-833923 compared to DMSO on day 10 of osteoblastic differentiation. Supplementary Table 2: downregulated genes in hBMSCs treated with BMS-833923 compared to DMSO on day 10 of osteoblastic differentiation  Click here for additional data file
Genes (180): ARMC9, CFAP58, CRYAB, SMIM17, ZNF711, KRTAP2-3, APOC3, GATAD2B, PCSK9, SPOCD1, APBA1, KRT19, PAOX, STRIP2, VCY, ABCB1, TRIM63, KLHL30, FGF7, GK, FABP3, JUP, IZUMO3, EPHB2, SHH, DMKN, ACKR5, DIO2, RUBCNL, LAMC3, SLC20A2, SLC14A1, PRL, SH2D5, CAVIN4, DUSP26, TMEM255B, RGS9, DPY19L4, TGM2, LRRN4CL, KRTAP1-5, BEND7, HSD17B2, PDLIM3, NET1, PROM2, ZNF836, C16orf78, C19orf81, ABCB5, KRTAP1-1, TAFA4, CCDC3, ZNF432, PCDHGA5, RNFT2, CNNM2, TNS1, XDH, CENPW, ANKRD34A, PEBP4, ADGRG1, TSPAN10, ITGA7, MYZAP, SH3TC1, ACAN, ZC3H12B, PAX6, PTCRA, REEP2, STEAP3, ERBB4, ASB5, MPPED2, ADAMTS19, AGT, MORN1, RASSF2, HOPX, IGFL3, SEL1L2, DPP4, CSF1R, CLCN6, NEUROG1, PTHLH, SLC7A8, TBC1D3L, SYT12, RSPO3, ZNF552, C19orf33, TCEAL7, MTSS1, GREM1, CYRIA, DIRAS1, TMEM71, GPR62, CELF2, FAXC, ZUP1, GOLGA8K, PTPN22, FZD8, KIF1B, ETV1, HMBOX1, VPS18, MME, PIANP, ACSL6, NEU4, SCG5, CLIC3, FBXO32, NPC1, ACTG2, CTAGE4, PTPRB, SPEN, TCF7, ITGB3, SLMAP, SORBS1, BMP2, MAFB, SLC1A7, BMP6, ZMYND15, TMEM35A, IL21R, CFAP74, PMAIP1, ADAM20, POLR2E, LRRN3, FGD5, SYN2, RAB33A, RXFP3, CYP4F8, CSRP2, SEMA5B, IL18R1, NLRP10, CYP3A7, ADCY4, MT1E, NAA25, ISG20, HSPB3, KCNE5, EBLN2, VMO1, A2M, NLRP3, RAMP1, H3C10, TLR2, WDR86, IL4I1, HRK, SLAMF7, LRRTM4, CELA2A, PMEL, GRIK2, CRYM, ZNF316, TAT, GJD3, OR5J2, SZT2, ABLIM2, ENTPD2, GALM

Column: 3435901.f1.xlsx-Supplement_table_2_Down_genes-Unnamed_9
Genes (254): ACBD4, ABTB3, SESN3, INTS6, GPR32, VIT, MNDA, SCN5A, NEBL, DQX1, TUBB2B, CXCL1, CARD8, SERPINA1, ATP6V1G3, PKD1, CYP4B1, SHC4, DPYSL5, UBE3B, OSM, CLEC3B, CIMAP1A, SULF2, ACTR3C, KBTBD11, CSF1, KRTAP7-1, RTN4RL1, SMIM43, PHEX, KIT, ONECUT3, F3, CCL20, SLC30A3, CPNE5, PBOV1, CEP250, JAG1, KIF22, CPAMD8, IFNL2, HIF3A, TGFBR2, ALPK2, S100A3, ADAMTS14, CCL4L2, KCNK2, SUSD2, APELA, F2RL1, ADAMTS17, NLGN3, CATSPERH, SPG7, MGP, ZCCHC12, MYC, PIK3CB, MAP7, C20orf204, FCHSD1, DPEP1, PSMF1, SERPINA3, UROS, ZNF343, ICMT, OR4K14, ADAMTS1, GCK, IER3, SLITRK6, CCN4, NR4A2, ACSM6, FOSB, FRAT1, CXCL8, PLA2G4F, VCAM1, ENTPD8, FAM47C, PODN, CSGALNACT1, TOX3, TSPAN9, MEMO1, RRAD, ZBTB46, TMEM74, LSP1, FAM107A, CRB2, RASGEF1A, DMAC1, ZNF534, GPHA2, ID4, GDF5, DNAH2, CHAC2, SLC17A3, ZDHHC8, IVNS1ABP, RAB44, SAMD5, TUG1, LILRB4, DUX4, PDE1A, ZNF669, WDR20, AIDA, RHPN2, ALDH1L1, FABP12, ZNF705G, BCOR, ADH7, HSFY2, DEFB118, PYCR1, SLC1A7, TMEM191B, VEZF1, ACSS1, DLX2, CAPS2, PARD6B, SLC3A1, MTRR, JAK3, NHSL2, PER2, CACNB2, ADH1B, NOSTRIN, ST8SIA1, AASDH, REG1A, KERA, LYPD8, PLAU, CCDC102B, CHN2, PIPOX, SAA1, SLC6A13, SPATA9, LRRTM2, EFR3B, HYCC1, TNF, PTPRO, MDFIC, SLC14A2, TMEM165, COL9A2, OPRL1, IGF2, KCNAB1, ROR2, HEY1, ERICH2, PAFAH1B2, RAB11FIP1, NFKBIZ, ADH1A, CCL2, PCNX4, GALNT8, SLTM, IFFO1, ZC3H12A, SMIM5, KCNE4, KRT5, TNFAIP3, NFKBIA, RFLNA, S100A14, CSF2RB, GZF1, KRT40, SLC7A5, DDX11, DOK2, LHFPL3, DCANP1, IGSF6, AKR1B10, OR2T4, HOATZ, TINAG, LELP1, PALLD, TNFAIP6, ZNF385D, CHI3L1, WDR87, MGAT4A, RYR1, F2R, BOC, RARRES1, B4GALNT3, TPK1, IL6, ADH1C, CCL21, SLC28A3, CD300A, ANTXRL, TYSND1, OR1K1, ARF3, FCGR1A, CIMAP1C, ADAMTSL4, PRODH, ENPP7, CD160, ARHGAP42, PRAC2, SHTN1, CXCL3, EPHA3, PTPRCAP, RANBP3L, HS3ST3B1, LPAR2, SLPI, MN1, RIPOR3, ACTA1, VPREB3, NKD1, RAB27A, ALPL, DMRT1, ADHFE1, HGF, ITPKB, MYH11, CXCL2, LRRC14B, LRRC8B, APOL4, GSTT1, VSX1, IQCF1

Column: SCI2019-3435901.nxml--Gene_name
Caption: System (Thermo Fisher Scientific Life Sciences). Primers used in this study are listed in **Table 1**  List of SYBR Green primers used in current studyACTBALPLCOL1A1ONLIFCXCL1CXCL2CXCL3IL6PLAUTNFCCL20VCAMGLI1PTCH1
Genes (14): ACTB, COL1A1, IL6, ALPL, CXCL3, TNF, GLI1, CCL20, PTCH1, SPARC, CXCL1, PLAU, CXCL2, LIF
